Paper: PMC5658704
Source: Rummagene, which extracts columns of genes from supplementary tables. Genes are given as human symbols even where the study used another organism, and not in the table's order.

Column: MSB-13-945-s002.csv--AATF
Caption: Dataset EV1  Click here for additional data file
Genes (2320): AATF, ABT1, ACP2, ADNP, ADNP2, AEBP1, AEBP2, AFF1, AFF3, AFF4, AHCTF1, AHCY, AHDC1, AHR, AIP, AIRE, AKAP8, AKAP8L, AKNA, AKT1, AKT2, ALDH7A1, ALX1, ALX3, ALX4, ALYREF, ANKZF1, APC, APEX1, APTX, AR, ARGFX, ARHGAP19, ARHGAP35, ARID1A, ARID1B, ARID2, ARID3A, ARID4A, ARID5A, ARID5B, ARNT, ARNT2, ARX, ASCL1, ASCL2, ASCL3, ASCL4, ASH1L, ASH2L, ASPM, ASZ1, ATF1, ATF2, ATF3, ATF4, ATF5, ATF6, ATF6B, ATF7, ATF7IP, ATIC, ATM, ATMIN, ATN1, ATOH1, ATOH7, ATOH8, ATR, ATRX, ATXN7, AXIN1, AXIN2, BACH1, BACH2, BARD1, BARHL1, BARHL2, BARX1, BARX2, BATF, BATF2, BATF3, BAZ1B, BAZ2A, BAZ2B, BBX, BCL10, BCL11A, BCL11B, BCL3, BCL6, BCL6B, BCLAF1, BCOR, BCORL1, BDP1, BHLHA15, BHLHA9, BHLHE22, BHLHE40, BHLHE41, BLZF1, BMAL1, BMAL2, BMI1, BNC1, BNC2, BOD1L1, BOP1, BPTF, BRAF, BRCA1, BRCA2, BRD2, BRD4, BRD8, BRD9, BRDT, BRF1, BRF2, BRIP1, BRIX1, BRPF1, BRWD1, BSX, BTAF1, BTF3, BTG1, BTG2, BUB1, BUB1B, BUD31, BYSL, BZW1, C1D, CALCOCO1, CALR, CAMTA1, CAMTA2, CAPN15, CARF, CARHSP1, CARM1, CASP8AP2, CASZ1, CAVIN1, CBFA2T2, CBFA2T3, CBFB, CBL, CBLL2, CBX2, CBX4, CCDC86, CCNA1, CCNA2, CCNB1, CCNB2, CCNB3, CCND1, CCND2, CCND3, CCNE1, CCNE2, CCNH, CCNT1, CCNT2, CDC20, CDC5L, CDC6, CDK1, CDK12, CDK2, CDK4, CDK6, CDK7, CDK9, CDKN1A, CDKN1B, CDKN1C, CDKN2A, CDKN2B, CDKN2C, CDKN2D, CDKN3, CDT1, CDX1, CDX2, CDX4, CDY1, CDY2A, CDYL, CEBPA, CEBPB, CEBPD, CEBPE, CEBPG, CEBPZ, CENPB, CENPE, CENPT, CHD1, CHD2, CHD4, CHD6, CHD7, CHD8, CHD9, CHEK1, CHEK2, CHRAC1, CHURC1, CIC, CIITA, CIRSR, CIT, CITED1, CITED2, CITED4, CIZ1, CLOCK, CLSPN, CNBP, CNOT2, CNOT7, CNOT8, COPS2, COPS5, CRAMP1, CREB1, CREB3, CREB3L1, CREB3L2, CREB3L3, CREB3L4, CREB5, CREBBP, CREBL2, CREBRF, CREBZF, CREG1, CREM, CRTC1, CRX, CRY1, CRY2, CSDC2, CSDE1, CSRNP1, CTBP1, CTBP2, CTCF, CTCFL, CTNNB1, CTPS1, CTPS2, CUX1, CUX2, CXXC1, DACH1, DACH2, DAXX, DAZAP1, DBP, DBX2, DCC, DCK, DDIT3, DDX1, DDX10, DDX18, DDX20, DDX31, DDX39A, DDX5, DDX54, DDX55, DEAF1, DEK, DEPDC1, DHRS3, DHX37, DIMT1, DKC1, DLX1, DLX2, DLX3, DLX4, DLX5, DLX6, DMAP1, DMBX1, DMC1, DMRT1, DMRT2, DMRT3, DMRTA1, DMRTA2, DMRTB1, DMRTC2, DMTF1, DNAJB6, DNAJC1, DNAJC2, DNMT1, DNMT3A, DNMT3B, DNMT3L, DNTTIP1, DOT1L, DPF2, DPF3, DPH5, DPRX, DR1, DRAP1, DRGX, DTX1, DUS3L, DUT, DUXA, DYRK1B, DYRK4, DZIP1, DZIP1L, E2F1, E2F2, E2F3, E2F4, E2F5, E2F6, E2F7, E2F8, E4F1, EAF1, EAF2, EBF1, EBF3, EBF4, ECD, ECSIT, EDF1, EED, EGR1, EGR2, EGR3, EGR4, EHF, EHMT1, EHMT2, EID1, EIF3B, EIF3E, ELF1, ELF2, ELF3, ELF4, ELF5, ELK1, ELK3, ELK4, ELL, ELL2, ELL3, ELOA, ELOA2, ELOB, ELOC, ELOF1, ELP2, EMX1, EMX2, EN1, EN2, ENO1, EOMES, EP300, EP400, EPAS1, EPC1, ERCC6, ERF, ERG, ESPL1, ESR1, ESR2, ESRRA, ESRRB, ESRRG, ESX1, ESYT1, ETS1, ETS2, ETV1, ETV2, ETV3, ETV3L, ETV4, ETV5, ETV6, ETV7, EVX1, EVX2, EWSR1, EXOSC2, EXOSC5, EYA2, EZH1, EZH2, FAM170A, FAM171B, FAM43A, FANCD2, FANCI, FBL, FBXW7, FERD3L, FEV, FEZF1, FEZF2, FH, FHL5, FHOD1, FIGLA, FIZ1, FLI1, FLII, FOS, FOSB, FOSL1, FOSL2, FOXA1, FOXA2, FOXA3, FOXB1, FOXB2, FOXC1, FOXC2, FOXD1, FOXD2, FOXD3, FOXD4, FOXD4L1, FOXD4L3, FOXD4L5, FOXE1, FOXE3, FOXF1, FOXF2, FOXG1, FOXH1, FOXI1, FOXI2, FOXI3, FOXJ1, FOXJ2, FOXJ3, FOXK1, FOXK2, FOXL1, FOXL2, FOXM1, FOXN1, FOXN2, FOXN3, FOXN4, FOXO1, FOXO3, FOXO4, FOXP1, FOXP2, FOXP3, FOXP4, FOXQ1, FOXR1, FOXR2, FOXS1, FUBP1, FUBP3, FUS, FZR1, G2E3, G3BP1, GABPA, GABPB1, GABPB2, GAS7, GATA1, GATA2, GATA3, GATA4, GATA5, GATA6, GATAD1, GATAD2A, GATAD2B, GBX1, GBX2, GCFC2, GCM1, GCM2, GFI1, GFI1B, GINS4, GLI1, GLI2, GLI3, GLIS1, GLIS2, GLIS3, GLO1, GLYR1, GMEB1, GMEB2, GNL3L, GON4L, GPATCH4, GPBP1, GRHL1, GRHL2, GRHL3, GRWD1, GSC, GSC2, GSX1, GSX2, GTF2A1, GTF2A1L, GTF2A2, GTF2B, GTF2E1, GTF2E2, GTF2F1, GTF2F2, GTF2H1, GTF2H2, GTF2H3, GTF2H4, GTF2I, GTF2IRD1, GTF2IRD2, GTF2IRD2B, GTF3A, GTF3C1, GTF3C2, GTF3C3, GTF3C4, GTF3C5, GTPBP4, GULP1, GZF1, H1-0, H1-1, H1-10, H1-2, H1-3, H1-4, H1-5, H1-6, H1-8, H2AZ2, H3-3B, HAND1, HAND2, HASPIN, HBP1, HCFC1, HCFC2, HCLS1, HDAC5, HDX, HEATR1, HELT, HELZ, HELZ2, HES1, HES2, HES3, HES4, HES5, HES6, HES7, HESX1, HEXA, HEXIM1, HEXIM2, HEY1, HEY2, HEYL, HHEX, HIC1, HIC2, HIF1A, HIF3A, HINFP, HIPK1, HIPK2, HIPK3, HIRA, HIVEP1, HIVEP2, HIVEP3, HLF, HLTF, HLX, HMBOX1, HMG20A, HMG20B, HMGA1, HMGA2, HMGB1, HMGB2, HMGB3, HMGB4, HMGN1, HMGN5, HMGXB3, HMGXB4, HMX1, HMX2, HMX3, HNF1A, HNF1B, HNF4A, HNF4G, HNRNPD, HOMEZ, HOPX, HOXA1, HOXA10, HOXA11, HOXA13, HOXA2, HOXA3, HOXA4, HOXA5, HOXA6, HOXA7, HOXA9, HOXB1, HOXB13, HOXB2, HOXB3, HOXB4, HOXB5, HOXB6, HOXB7, HOXB8, HOXB9, HOXC10, HOXC11, HOXC12, HOXC13, HOXC4, HOXC5, HOXC6, HOXC8, HOXC9, HOXD1, HOXD10, HOXD11, HOXD12, HOXD13, HOXD3, HOXD4, HOXD8, HOXD9, HP1BP3, HR, HRAS, HSBP1, HSF1, HSF2, HSF4, HSF5, HSFX1, HSFY1, HSPE1, HTATIP2, HTATSF1, HTT, HUWE1, ID1, ID2, ID3, ID4, IDH1, IDH2, IFI16, IGHMBP2, IKZF1, IKZF2, IKZF3, IKZF4, IKZF5, ILF2, ILF3, IMP4, INCENP, ING1, ING2, INSM1, INSM2, IP6K1, IRF1, IRF2, IRF2BP1, IRF2BP2, IRF3, IRF4, IRF5, IRF6, IRF7, IRF8, IRF9, IRX1, IRX2, IRX3, IRX4, IRX5, IRX6, ISL1, ISL2, ISX, JARID2, JAZF1, JDP2, JMY, JRKL, JUN, JUNB, JUND, KAT2A, KAT2B, KAT5, KAT6A, KAT6B, KAT7, KAT8, KDM4A, KDM5A, KDM5B, KEAP1, KHDRBS1, KIF20A, KIF20B, KIN, KLF1, KLF10, KLF11, KLF12, KLF13, KLF14, KLF15, KLF16, KLF17, KLF2, KLF3, KLF4, KLF5, KLF6, KLF7, KLF8, KLF9, KLHDC10, KLHDC4, KMT2A, KMT2B, KMT2C, KMT2D, KRABD5, KRAS, L3MBTL2, L3MBTL4, LARP7, LBH, LBX1, LBX2, LCOR, LCORL, LDB1, LDB2, LEF1, LHX1, LHX2, LHX3, LHX4, LHX5, LHX6, LHX8, LHX9, LIN28A, LIN28B, LMCD1, LMO4, LMX1A, LMX1B, LRRFIP1, LTV1, LYL1, LZTR1, LZTS1, MAEL, MAF, MAFA, MAFB, MAFF, MAFG, MAFK, MAGED1, MAGOHB, MAK16, MAML1, MAML2, MAML3, MAP3K10, MAX, MAZ, MBD1, MBD2, MBD3, MBD4, MCM2, MCM3, MCM4, MCM5, MCM6, MCM7, MDM2, MDN1, MECOM, MECP2, MED1, MED12, MED13, MED14, MED15, MED16, MED17, MED20, MED21, MED23, MED24, MED26, MED27, MED30, MED4, MED6, MED7, MEF2A, MEF2B, MEF2C, MEF2D, MEIS1, MEIS2, MEIS3, MEN1, MEOX1, MEOX2, MESP1, MESP2, METTL1, MGA, MGMT, MIDEAS, MIER1, MIER2, MIER3, MIS18BP1, MITF, MIXL1, MKRN1, MKX, MLLT1, MLLT10, MLX, MLXIP, MLXIPL, MMS19, MMS22L, MNT, MNX1, MPHOSPH8, MRTFA, MRTFB, MRTO4, MSC, MSGN1, MSH2, MSL3, MSRB2, MSX1, MSX2, MTA1, MTA2, MTA3, MTF1, MTF2, MUC1, MXD1, MXD3, MXD4, MXI1, MYB, MYBBP1A, MYBL1, MYBL2, MYC, MYCBP, MYCL, MYCN, MYEF2, MYF5, MYF6, MYNN, MYOCD, MYOD1, MYOG, MYPOP, MYRF, MYSM1, MYT1, MYT1L, MZF1, NAB1, NAB2, NACA, NAF1, NANOG, NANOGNB, NBN, NCAPG, NCOA1, NCOA2, NCOA3, NCOA4, NCOA6, NCOR1, NCOR2, NEUROD1, NEUROD2, NEUROD4, NEUROD6, NEUROG1, NEUROG2, NEUROG3, NFAT5, NFATC1, NFATC2, NFATC3, NFATC4, NFE2, NFE2L1, NFE2L2, NFE2L3, NFIA, NFIB, NFIC, NFIL3, NFIX, NFKB1, NFKB2, NFKBIA, NFKBIB, NFKBIE, NFKBIL1, NFKBIZ, NFRKB, NFX1, NFXL1, NFYA, NFYB, NFYC, NHLH1, NHLH2, NHLRC2, NHP2, NIFK, NKRF, NKX2-1, NKX2-2, NKX2-3, NKX2-4, NKX2-5, NKX2-8, NKX3-1, NKX3-2, NKX6-1, NKX6-2, NKX6-3, NLE1, NME1, NME1-NME2, NME2, NMI, NOB1, NOC2L, NOC3L, NOCT, NOL6, NOP2, NOP53, NOP56, NOP58, NOTO, NPAS1, NPAS2, NPAS3, NPAS4, NPAT, NPM1, NR0B1, NR0B2, NR1D1, NR1D2, NR1H2, NR1H3, NR1H4, NR1I2, NR1I3, NR2C1, NR2C2, NR2E1, NR2E3, NR2F1, NR2F2, NR2F6, NR3C1, NR3C2, NR4A1, NR4A2, NR4A3, NR5A1, NR5A2, NR6A1, NRAS, NRBF2, NRF1, NRIP1, NRIP2, NRL, NSD1, NSD2, NUFIP1, NUP155, NUP62, NUPR1, OLIG1, OLIG2, OLIG3, ONECUT1, ONECUT2, ONECUT3, OSR1, OSR2, OTP, OTX1, OTX2, OVOL1, OVOL2, OVOL3, PA2G4, PARP12, PASK, PATZ1, PAWR, PAX1, PAX2, PAX3, PAX4, PAX5, PAX6, PAX7, PAX8, PAX9, PBK, PBRM1, PBX1, PBX2, PBX3, PBX4, PBXIP1, PCBD1, PCGF2, PCGF6, PCK1, PCNA, PCSK4, PDCD11, PDLIM1, PDS5B, PDX1, PEG3, PER1, PER2, PER3, PES1, PFDN1, PFDN5, PGR, PHB1, PHB2, PHF1, PHF12, PHF20, PHF21A, PHF5A, PHOX2A, PHOX2B, PHTF1, PHTF2, PIAS1, PIAS2, PIAS3, PIAS4, PIK3CA, PIR, PITX1, PITX2, PITX3, PKNOX1, PKNOX2, PLAG1, PLAGL1, PLAGL2, PLRG1, PLSCR1, PMF1, PML, PMS1, POC1A, POGK, POGZ, POLD1, POLD3, POLE, POLE2, POLE3, POLE4, POLR1B, POLR1C, POLR1F, POLR1H, POLR2I, POLR2J2, POLR2L, POLR3D, POLR3E, POLR3K, POU1F1, POU2AF1, POU2F1, POU2F2, POU2F3, POU3F1, POU3F2, POU3F3, POU3F4, POU4F1, POU4F2, POU4F3, POU5F1, POU5F1B, POU5F2, POU6F1, POU6F2, PPAN, PPARA, PPARD, PPARG, PPARGC1A, PPARGC1B, PPAT, PPRC1, PQBP1, PRC1, PRDM1, PRDM10, PRDM12, PRDM13, PRDM14, PRDM15, PRDM16, PRDM2, PRDM4, PRDM5, PRDM6, PRDM7, PRDM8, PRDM9, PREB, PRKRA, PRMT3, PROP1, PROX1, PROX2, PRPF6, PRR12, PRRX1, PRRX2, PSME2, PTEN, PTF1A, PTTG1, PUM3, PURA, PURB, PUS1, PYCARD, RAB11FIP1, RAD51, RAD54L2, RAG1, RARA, RARB, RARG, RAX, RAX2, RB1, RBAK, RBBP4, RBBP7, RBCK1, RBFOX2, RBL1, RBM10, RBM14, RBM39, RBM5, RBM6, RBPJ, RC3H1, RC3H2, RCAN1, RCL1, RCOR1, RCOR2, RCOR3, REL, RELA, RELB, REPIN1, RERE, REST, REXO4, RFC1, RFC2, RFC4, RFX1, RFX2, RFX3, RFX4, RFX5, RFX6, RFX7, RFX8, RFXANK, RFXAP, RHOXF1, RHOXF2, RHOXF2B, RIF1, RING1, RIOK1, RLF, RNASEH2A, RNF14, RNF141, RNF2, RNF213, RNF4, RNF6, RORA, RORB, RORC, RPA2, RPL10A, RPL13, RPL17, RPL17-C18orf32, RPL22L1, RPL23, RPL23A, RPL24, RPL29, RPL32, RPL34, RPL35A, RPL37A, RPL7L1, RPS12, RPS2, RPS20, RPS21, RPS24, RPS25, RPS3, RPS7, RREB1, RRM1, RRN3, RRP1, RRP12, RRP1B, RRS1, RSL1D1, RUNX1, RUNX1T1, RUNX2, RUNX3, RUVBL1, RUVBL2, RXRA, RXRB, RXRG, RYBP, SALL1, SALL2, SALL3, SALL4, SAP18, SAP30, SAP30BP, SATB1, SATB2, SCAF1, SCAND1, SCMH1, SCML1, SCML2, SCML4, SCRT1, SCRT2, SDHB, SDHC, SDHD, SEBOX, SEC14L2, SEC62, SEPSECS, SERTAD1, SERTAD2, SERTAD3, SETBP1, SETDB1, SETDB2, SF1, SHMT2, SHOX, SHOX2, SHPRH, SIAH2, SIM1, SIM2, SIN3A, SIN3B, SIRT1, SIRT2, SIX1, SIX2, SIX3, SIX4, SIX5, SIX6, SKI, SKIL, SKOR1, SLBP, SLC11A2, SLC2A6, SLTM, SMAD1, SMAD2, SMAD3, SMAD4, SMAD5, SMAD6, SMAD7, SMAD9, SMARCA1, SMARCA2, SMARCA4, SMARCA5, SMARCC1, SMARCC2, SMARCD1, SMARCD2, SMARCD3, SMARCE1, SMYD1, SNAI1, SNAI2, SNAI3, SNAPC2, SNAPC4, SNAPC5, SND1, SNF8, SNW1, SOCS4, SOHLH1, SOHLH2, SOX1, SOX10, SOX11, SOX12, SOX13, SOX14, SOX15, SOX17, SOX18, SOX2, SOX21, SOX3, SOX30, SOX4, SOX5, SOX6, SOX7, SOX8, SOX9, SP1, SP100, SP110, SP140, SP140L, SP2, SP3, SP4, SP5, SP6, SP7, SP8, SP9, SPDEF, SPEN, SPI1, SPIB, SPIC, SPOUT1, SPZ1, SRA1, SRCAP, SREBF1, SREBF2, SRF, SRM, SRSF2, SRY, SS18L1, SSBP2, SSBP3, SSBP4, SSRP1, SSX1, SSX2, ST18, STAT1, STAT2, STAT3, STAT4, STAT5A, STAT5B, STAT6, STK16, SUB1, SUFU, SUPT3H, SUPT4H1, SUPT5H, SUPT6H, SURF6, SUV39H2, SUZ12, TADA2A, TADA2B, TADA3, TAF1, TAF10, TAF11, TAF12, TAF13, TAF15, TAF1A, TAF1B, TAF1C, TAF1L, TAF2, TAF3, TAF4, TAF4B, TAF5, TAF5L, TAF6, TAF6L, TAF7, TAF7L, TAF8, TAF9B, TAL1, TAL2, TARDBP, TBP, TBPL1, TBR1, TBX1, TBX10, TBX15, TBX18, TBX19, TBX2, TBX20, TBX21, TBX22, TBX3, TBX4, TBX5, TBX6, TBXT, TCEA1, TCEA2, TCEA3, TCEAL1, TCEAL8, TCERG1, TCF12, TCF15, TCF19, TCF20, TCF21, TCF23, TCF24, TCF25, TCF3, TCF4, TCF7, TCF7L1, TCF7L2, TCFL5, TDG, TDP2, TEAD1, TEAD2, TEAD3, TEAD4, TEF, TERF1, TERF2IP, TERT, TET1, TET2, TET3, TEX10, TFAM, TFAP2A, TFAP2B, TFAP2C, TFAP2D, TFAP2E, TFAP4, TFB1M, TFB2M, TFCP2, TFCP2L1, TFDP1, TFDP2, TFDP3, TFE3, TFEB, TFEC, TGFB1I1, TGIF1, TGIF2, TGIF2LX, TGIF2LY, TGS1, THAP1, THAP10, THAP11, THAP12, THAP2, THAP3, THAP4, THAP5, THAP6, THAP7, THAP8, THAP9, THRA, THRAP3, THRB, TIMELESS, TIMM44, TINAGL1, TIPARP, TIPE1, TJP2, TLE1, TLE2, TLE4, TLE5, TLX1, TLX2, TLX3, TMA16, TMF1, TOB1, TONSL, TOX, TOX2, TOX3, TOX4, TP53, TP53BP1, TP53INP1, TP63, TP73, TPRX1, TRAF4, TRAFD1, TRERF1, TRIB3, TRIM16, TRIM22, TRIM23, TRIM24, TRIM25, TRIM27, TRIM28, TRIM29, TRIM3, TRIM32, TRIM33, TRIP11, TRIP13, TRIP4, TRMT61A, TRPS1, TRRAP, TSC1, TSC2, TSC22D1, TSC22D2, TSC22D3, TSC22D4, TSG101, TSHZ1, TSHZ2, TSHZ3, TTF1, TTF2, TUB, TULP4, TUT4, TUT7, TWIST1, TWIST2, TYMS, UBE2V1, UBN1, UBP1, UBTF, UEVLD, UHRF1, UNCX, UNK, UNKL, URB1, URI1, USF1, USF2, USF3, USP2, UTF1, UTP14A, UTP18, UTP20, VAV1, VAX1, VAX2, VDR, VENTX, VEZF1, VGLL1, VGLL2, VHL, VPS72, VSX1, VSX2, WDHD1, WDR3, WDR43, WDR62, WDR74, WDR75, WEE1, WIZ, WT1, WWTR1, XBP1, XPA, XPO1, YAF2, YAP1, YBX1, YBX2, YBX3, YEATS2, YEATS4, YY1, YY2, ZBED1, ZBED2, ZBED3, ZBED4, ZBP1, ZBTB1, ZBTB10, ZBTB11, ZBTB12, ZBTB14, ZBTB16, ZBTB17, ZBTB18, ZBTB2, ZBTB20, ZBTB21, ZBTB22, ZBTB24, ZBTB25, ZBTB26, ZBTB3, ZBTB32, ZBTB33, ZBTB34, ZBTB35, ZBTB37, ZBTB38, ZBTB39, ZBTB4, ZBTB40, ZBTB41, ZBTB43, ZBTB44, ZBTB45, ZBTB46, ZBTB47, ZBTB48, ZBTB49, ZBTB5, ZBTB6, ZBTB7A, ZBTB7B, ZBTB7C, ZBTB8A, ZBTB9, ZC2HC1C, ZC3H10, ZC3H11A, ZC3H13, ZC3H14, ZC3H15, ZC3H18, ZC3H3, ZC3H4, ZC3H6, ZC3H7A, ZC3H7B, ZC3H8, ZC3HAV1, ZDHHC11, ZDHHC13, ZDHHC19, ZEB1, ZEB2, ZFAT, ZFHX2, ZFHX3, ZFHX4, ZFP1, ZFP14, ZFP2, ZFP28, ZFP3, ZFP30, ZFP36, ZFP36L1, ZFP36L2, ZFP37, ZFP41, ZFP42, ZFP57, ZFP62, ZFP64, ZFP69, ZFP69B, ZFP82, ZFP90, ZFP91, ZFP92, ZFPM1, ZFPM2, ZFR, ZFR2, ZFX, ZFY, ZFYVE26, ZGLP1, ZGPAT, ZHX1, ZHX2, ZHX3, ZIC1, ZIC2, ZIC3, ZIC4, ZIC5, ZIK1, ZIM3, ZKSCAN1, ZKSCAN2, ZKSCAN3, ZKSCAN4, ZKSCAN5, ZKSCAN7, ZKSCAN8, ZMAT1, ZMAT2, ZMAT3, ZMAT4, ZMAT5, ZMIZ2, ZMYND8, ZNF100, ZNF101, ZNF106, ZNF107, ZNF114, ZNF117, ZNF12, ZNF121, ZNF124, ZNF132, ZNF133, ZNF134, ZNF135, ZNF136, ZNF138, ZNF14, ZNF140, ZNF141, ZNF142, ZNF143, ZNF146, ZNF148, ZNF154, ZNF155, ZNF157, ZNF16, ZNF160, ZNF165, ZNF169, ZNF17, ZNF174, ZNF175, ZNF177, ZNF18, ZNF180, ZNF181, ZNF182, ZNF184, ZNF189, ZNF19, ZNF195, ZNF197, ZNF2, ZNF20, ZNF200, ZNF202, ZNF205, ZNF207, ZNF208, ZNF211, ZNF212, ZNF213, ZNF214, ZNF215, ZNF217, ZNF219, ZNF22, ZNF221, ZNF222, ZNF223, ZNF224, ZNF225, ZNF226, ZNF227, ZNF229, ZNF23, ZNF230, ZNF232, ZNF233, ZNF235, ZNF236, ZNF239, ZNF24, ZNF248, ZNF25, ZNF250, ZNF251, ZNF253, ZNF254, ZNF256, ZNF257, ZNF26, ZNF260, ZNF263, ZNF264, ZNF266, ZNF267, ZNF268, ZNF273, ZNF274, ZNF276, ZNF277, ZNF28, ZNF280A, ZNF280B, ZNF280C, ZNF280D, ZNF281, ZNF282, ZNF283, ZNF284, ZNF285, ZNF286A, ZNF287, ZNF292, ZNF296, ZNF3, ZNF30, ZNF300, ZNF302, ZNF304, ZNF311, ZNF317, ZNF318, ZNF319, ZNF32, ZNF320, ZNF322, ZNF324, ZNF326, ZNF329, ZNF331, ZNF333, ZNF334, ZNF335, ZNF337, ZNF33A, ZNF33B, ZNF34, ZNF341, ZNF343, ZNF345, ZNF346, ZNF347, ZNF35, ZNF350, ZNF354A, ZNF354B, ZNF354C, ZNF358, ZNF362, ZNF365, ZNF366, ZNF367, ZNF37A, ZNF382, ZNF383, ZNF384, ZNF385A, ZNF385B, ZNF385D, ZNF391, ZNF394, ZNF395, ZNF396, ZNF397, ZNF398, ZNF404, ZNF407, ZNF408, ZNF41, ZNF410, ZNF414, ZNF415, ZNF416, ZNF417, ZNF418, ZNF419, ZNF420, ZNF423, ZNF425, ZNF426, ZNF428, ZNF429, ZNF43, ZNF430, ZNF431, ZNF433, ZNF436, ZNF438, ZNF439, ZNF44, ZNF440, ZNF441, ZNF442, ZNF443, ZNF444, ZNF445, ZNF446, ZNF449, ZNF45, ZNF451, ZNF454, ZNF460, ZNF461, ZNF462, ZNF467, ZNF468, ZNF470, ZNF471, ZNF473, ZNF474, ZNF479, ZNF48, ZNF480, ZNF483, ZNF484, ZNF485, ZNF488, ZNF490, ZNF491, ZNF493, ZNF496, ZNF497, ZNF500, ZNF501, ZNF502, ZNF503, ZNF506, ZNF507, ZNF510, ZNF511, ZNF512B, ZNF513, ZNF514, ZNF516, ZNF517, ZNF518A, ZNF518B, ZNF519, ZNF521, ZNF524, ZNF526, ZNF527, ZNF528, ZNF529, ZNF530, ZNF532, ZNF534, ZNF536, ZNF540, ZNF541, ZNF543, ZNF544, ZNF546, ZNF547, ZNF548, ZNF549, ZNF550, ZNF551, ZNF552, ZNF554, ZNF555, ZNF556, ZNF557, ZNF558, ZNF559, ZNF560, ZNF561, ZNF562, ZNF563, ZNF565, ZNF566, ZNF567, ZNF568, ZNF569, ZNF57, ZNF570, ZNF571, ZNF572, ZNF573, ZNF574, ZNF575, ZNF576, ZNF577, ZNF578, ZNF579, ZNF580, ZNF581, ZNF582, ZNF583, ZNF584, ZNF585A, ZNF585B, ZNF586, ZNF587, ZNF589, ZNF592, ZNF593, ZNF594, ZNF595, ZNF596, ZNF597, ZNF598, ZNF599, ZNF600, ZNF605, ZNF606, ZNF607, ZNF608, ZNF609, ZNF610, ZNF611, ZNF613, ZNF614, ZNF615, ZNF616, ZNF618, ZNF619, ZNF620, ZNF621, ZNF622, ZNF623, ZNF624, ZNF626, ZNF627, ZNF628, ZNF629, ZNF638, ZNF639, ZNF641, ZNF644, ZNF646, ZNF648, ZNF649, ZNF652, ZNF653, ZNF654, ZNF655, ZNF658, ZNF660, ZNF662, ZNF664, ZNF665, ZNF667, ZNF668, ZNF669, ZNF671, ZNF672, ZNF674, ZNF675, ZNF676, ZNF677, ZNF679, ZNF680, ZNF681, ZNF682, ZNF683, ZNF684, ZNF687, ZNF689, ZNF69, ZNF691, ZNF692, ZNF695, ZNF696, ZNF697, ZNF699, ZNF7, ZNF70, ZNF700, ZNF701, ZNF703, ZNF704, ZNF705A, ZNF705B, ZNF705D, ZNF706, ZNF707, ZNF708, ZNF709, ZNF71, ZNF710, ZNF711, ZNF713, ZNF714, ZNF716, ZNF721, ZNF726, ZNF727, ZNF729, ZNF730, ZNF732, ZNF74, ZNF740, ZNF746, ZNF747, ZNF749, ZNF750, ZNF75A, ZNF75D, ZNF76, ZNF763, ZNF764, ZNF765, ZNF766, ZNF768, ZNF77, ZNF770, ZNF771, ZNF772, ZNF773, ZNF774, ZNF775, ZNF776, ZNF777, ZNF778, ZNF780A, ZNF780B, ZNF782, ZNF783, ZNF784, ZNF785, ZNF786, ZNF787, ZNF789, ZNF79, ZNF790, ZNF791, ZNF792, ZNF793, ZNF799, ZNF8, ZNF80, ZNF800, ZNF804A, ZNF804B, ZNF805, ZNF808, ZNF81, ZNF813, ZNF814, ZNF816, ZNF821, ZNF823, ZNF827, ZNF829, ZNF83, ZNF830, ZNF831, ZNF835, ZNF836, ZNF837, ZNF839, ZNF84, ZNF841, ZNF843, ZNF845, ZNF846, ZNF85, ZNF860, ZNF875, ZNF891, ZNF90, ZNF91, ZNF92, ZNF93, ZNF98, ZNF99, ZNFX1, ZNHIT3, ZRANB2, ZRSR2, ZSCAN1, ZSCAN10, ZSCAN16, ZSCAN18, ZSCAN2, ZSCAN20, ZSCAN21, ZSCAN22, ZSCAN23, ZSCAN25, ZSCAN29, ZSCAN30, ZSCAN31, ZSCAN32, ZSCAN4, ZSCAN5A, ZSCAN5B, ZSCAN9, ZUP1, ZXDA, ZXDB, ZXDC, ZZZ3
